Gene lists read by software from the paper's tables and supplementary files (Rummagene). Names were converted to human gene symbols, whatever the organism studied; row order is not kept.

Genes (10): AFM, AHSG, ALB, AOC3, APOA1, APOC1, C5, F2, PLG, PON1
Column: ijms-22-11678.nxml--Unnamed_3
Caption: genes (Supplementary Table S1) with the ten most upregulated and downregulated proteins shown in **Table 1**  The top 10 most significantly changed proteins in cerebrospinal fluid of dogs with intervertebral disc herniation (IVDH) compared to healthy dogs. Complete list of all significantly changed proteins can be found in Supplementary File S2Gene SymbolCHGBSCG2SCG5COL1A1ENPP2C10H2orf40TTRFSTL1CRSP2CRSP4

Genes (9): CHGB, COL1A1, ENPP2, FSTL1, MED14, MED24, SCG2, SCG5, TTR
Column: ijms-22-11678.nxml--Unnamed_7

Paper: PMC8583948
